Source: Rummagene, which extracts columns of genes from supplementary tables. Genes are given as human symbols even where the study used another organism, and not in the table's order.

Genes (11): MT-ATP6, MT-CO1, MT-CO2, MT-CO3, MT-CYB, MT-ND1, MT-ND2, MT-ND3, MT-ND4, MT-ND5, MT-ND6
Column: 13071_2016_Article_1730.nxml--Unnamed_0
Caption: genes (mean pairwise distances 17.64, 16.09 and 17.73 %, respectively) were more conserved than nad**2**  Divergence of encoded proteins in the four Steinernema species. Pairwise p-distances were calculated using the Distmat program at the amino acid levelATP6CYTBCOX1COX2COX3ND1ND2ND3ND4ND5ND6ND7

Paper: PMC4974692
